Paper: PMC8888677
Gene lists read by software from the paper's tables and supplementary files (Rummagene). Names were converted to human gene symbols, whatever the organism studied; row order is not kept.

Column: DataSheet1.docx-2-E3GENE
Caption: Click here for additional data file
Genes (6): SYVN1, NEDD4, NEDD4L, GNB2, CBL, MIB1
